Paper: PMC7640885
Source: Rummagene, which extracts columns of genes from supplementary tables. Genes are given as human symbols even where the study used another organism, and not in the table's order.

Column: main.nxml--Cytokines
Caption: in the nonsevere group than that in the severe group (P = .019, see **Table E3**)  Cytokine profiles in nonsevere severe, recovery, and death groups in patients with COVID-19IL-2IL-4IL-5IL-6IL-8IL-1βIL-17AIL-10IFN-αTNF-aIL-12p70IFN-γ
Genes (7): IL10 IL17A IL2 IL4 IL5 IL6 TNF
